Paper: PMC11413672
Gene lists read by software from the paper's tables and supplementary files (Rummagene). Names were converted to human gene symbols, whatever the organism studied; row order is not kept.

Column: mmc1.pdf-5-Name
Genes (5): CXCL1, CXCL8, TGFB2, CCL5, CXCL2
